Paper: PMC3162937
Source: Rummagene, which extracts columns of genes from supplementary tables. Genes are given as human symbols even where the study used another organism, and not in the table's order.

Column: 1471-2105-12-332.nxml--Target
Caption: Table **1**  Area under the semi logarithmic receiver operator curve (pROC AUC) of different rankings of residues for different targetsADRB2PI2RCNR2C5ARGNRHRV1ARFFAR1CCR5P2Y11P2Y13Average
Genes (7): ADRB2, C5AR1, CCR5, CNR2, FFAR1, GNRHR, P2RY13
